Paper: PMC12111235
Gene lists read by software from the paper's tables and supplementary files (Rummagene). Names were converted to human gene symbols, whatever the organism studied; row order is not kept.

Column: genes-16-00569.nxml-Table_1-Gene
Genes (8): ALK, BRAF, ERBB2, KRAS, ROS1, EGFR, MET, RET
